Source: Rummagene, which extracts columns of genes from supplementary tables. Genes are given as human symbols even where the study used another organism, and not in the table's order.

Genes (15): NF1, MYF5, DMRT2, NRCAM, MITF, RET, TYRP1, MET, WNT1, MYOD1, NEUROG2, CXCR4, TGFB2, HES1, FGFR4
Column: v1.xml-Table_2-Symbol

Paper: PMC6624083
